Paper: PMC3112242
Gene lists read by software from the paper's tables and supplementary files (Rummagene). Names were converted to human gene symbols, whatever the organism studied; row order is not kept.

Column: 1471-2105-12-114.nxml--Unnamed_0
Caption: We predict 2**3**  Predicted Rearrangments involving PTPN12 in GBM# Patients16RSBN1LLUC7L2PTPN12MED13UBR1LINGO1
Genes (6): PPIL3 CLK1 RNF150 PTPN12 ZRANB2 CDC50A

Column: 1471-2105-12-114.nxml--Unnamed_2
Caption: We predict 2**3**  Predicted Rearrangments involving PTPN12 in GBM# Patients16RSBN1LLUC7L2PTPN12MED13UBR1LINGO1
Genes (6): UBR1 RSBN1L LINGO1 PTPN12 LUC7L2 MED13
